Paper: PMC10521282
Source: Rummagene, which extracts columns of genes from supplementary tables. Genes are given as human symbols even where the study used another organism, and not in the table's order.

Column: sj-xlsx-1-tct-10.1177_15330338231202881.xlsx-Table_S2-Table_S2_Targeted_gene_list
Caption: sj-xlsx-1-tct-10.1177_15330338231202881 - Supplemental material for Bronchoalveolar Lavage as Potential Diagnostic Specimens to Genetic Testing in Advanced Nonsmall Cell Lung Cancer  Click here for additional data file
Genes (71): ABCB1, ABCG2, ABRAXAS1, ACSL3, ACVR1, ACVR2A, ACYP2, ADGRA2, AFF4, AJUBA, AKT1, AKT2, AKT3, ALK, AMER1, APC, APOB, AR, ARAF, ARID1A, ARID1B, ARID2, ASXL1, ATAD2, ATF1, ATM, ATR, ATRX, AURKA, AURKB, AXIN1, AXIN2, AXL, B2M, BABAM2, BACH1, BAP1, BARD1, BCL2, BCL2A1, BCL2L1, BCL6, BCOR, BCR, BIRC2, BIRC3, BLM, BMPR1A, BRAF, BRCA1, BRCA2, BRCC3, BRD4, BRIP1, BTK, C8orf34, CARD11, CARM1, CASP8, CASR, CBL, CBLB, CBR3, CBX4, CCDC6, CCNA2, CCND1, FGFR4, MAP2K1, NF1, PIK3CA

Column: sj-xlsx-1-tct-10.1177_15330338231202881.xlsx-Table_S2-Unnamed_1
Genes (75): AKT1, ARID1B, BRAF, CCND2, CCND3, CCNE1, CD274, CD276, CD74, CD79B, CDC27, CDC42, CDC73, CDH1, CDH9, CDK12, CDK4, CDK6, CDK8, CDKN1A, CDKN1B, CDKN1C, CDKN2A, CDKN2B, CDKN2C, CDRT4, CDX2, CEBPA, CETN2, CFTR, CHD1, CHEK1, CHEK2, CIC, CLK2, COL11A1, COL22A1, COP1, CREB1, CREBBP, CRKL, CSDE1, CSF1R, CSMD3, CTCF, CTLA4, CTNNA1, CTNNB1, CTNND2, CUL3, CUL4A, CUL4B, CXCR4, CYLD, CYP11B1, CYP17A1, CYP19A1, CYP2C8, CYP2D6, DAXX, DCUN1D1, DDB2, DDR1, DDR2, DICER1, DIS3, DMC1, DNMT3A, DNTT, DOCK2, DOT1L, DPYD, IGF1R, NFE2L2, NTRK1

Column: sj-xlsx-1-tct-10.1177_15330338231202881.xlsx-Table_S2-Unnamed_2
Genes (74): ATM, DDR2, DSCAM, DUSP4, DUT, DYNC2H1, E2F3, EDC4, EGFR, EIF1AX, EIF4A2, ELAC2, ELF3, ELOC, EME1, EME2, EML4, EMSY, EP300, EPCAM, EPHA2, EPHA3, EPHA4, EPHB1, EPPK1, ERBB2, ERBB3, ERBB4, ERCC1, ERCC2, ERCC3, ERCC4, ERCC5, ERCC6, ERF, ERG, ERRFI1, ESR1, ETV1, ETV4, ETV5, ETV6, EWSR1, EXO1, EXOC2, EXT1, EXT2, EZH1, EZH2, EZR, FAM135B, FAN1, FANCA, FANCB, FANCC, FANCD2, FANCE, FANCF, FANCG, FANCI, FANCL, FANCM, FAT1, FAT2, FAT3, FAT4, FBXW7, FCGR2B, FCGR3A, FGD4, FGF2, FGFR3, KEAP1, NRAS

Column: sj-xlsx-1-tct-10.1177_15330338231202881.xlsx-Table_S2-Unnamed_3
Genes (75): BCL2L11, EGFR, ERBB2, FBXW7, FGF10, FGF12, FGF14, FGF19, FGF3, FGF4, FGF6, FGFR1, FGFR2, FGFR3, FGFR4, FH, FLCN, FLI1, FLNA, FLT1, FLT3, FLT4, FOXA1, FOXL2, FOXO1, FOXP1, FRAS1, FUBP1, FYN, G6PC1, GAB2, GABRA6, GALNT12, GATA1, GATA2, GATA3, GATA4, GATA6, GEN1, GGH, GID4, GLI1, GNA11, GNAQ, GNAS, GPS2, GRB7, GREM1, GRIN2A, GRM3, GSK3B, GSTP1, H1-2, H2AX, H2BC5, H3-3A, H3-3B, H3-4, H3C1, H3C10, H3C11, H3C13, H3C14, H3C2, H3C3, H3C4, H3C6, H3C7, H3C8, HDAC1, HGF, HLA-A, HLA-B, MAP2K1, PIK3CA

Column: sj-xlsx-1-tct-10.1177_15330338231202881.xlsx-Table_S2-Unnamed_4
Genes (73): CHEK2, ERBB2, FGFR1, HNF1A, HOXB13, HRAS, HSD17B4, HSD3B1, HSP90AA1, HSPA4, ICOSLG, ID3, IDH1, IFNGR1, IGF1, IGF1R, IGF2, IGF2R, IKBKE, IL10, IL7R, INHA, INHBA, INPP4A, INPP4B, INSR, IRF2, IRF4, IRS2, JAK1, JAK2, JAK3, JMJD1C, JUN, KDM5C, KDM6A, KDR, KEAP1, KIAA1549, KIF1B, KIF5B, KIT, KLF6, KLHL6, KLLN, KMT2A, KMT2B, KMT2C, KMT2D, KMT5A, KNSTRN, KRAS, LAMA2, LATS1, LATS2, LHCGR, LIFR, LIG4, LRP1B, LRRK1, LRRK2, LTK, LYN, LZTR1, MALT1, MAP2K1, MAP2K2, MAP2K4, MAP3K1, MAP3K4, MST1R, NTRK1, PTEN

Column: sj-xlsx-1-tct-10.1177_15330338231202881.xlsx-Table_S2-Unnamed_5
Genes (73): CTNNB1, FGFR3, KRAS, MAP3K13, MAP3K14, MAP4K3, MAPK1, MAPK3, MAPKAP1, MAX, MB21D2, MC1R, MCL1, MDC1, MDH2, MDM2, MDM4, MECOM, MED12, MEF2B, MEN1, MERTK, MET, MGA, MGMT, MITF, MKNK1, MLH1, MLH3, MMS19, MPL, MRE11, MS4A1, MSH2, MSH3, MSH4, MSH5, MSH6, MSI1, MSI2, MST1, MST1R, MTAP, MTDH, MTHFR, MTOR, MTRR, MUC16, MUC6, MUS81, MUTYH, MYB, MYC, MYCL, MYCN, MYD88, MYOD1, MYSM1, NABP2, NBN, NCOA2, NCOA3, NCOA4, NCOR1, NCOR2, NEGR1, NEIL2, NF1, NF2, NFE2L2, NFKBIA, NOTCH1, STK11

Column: sj-xlsx-1-tct-10.1177_15330338231202881.xlsx-Table_S2-Unnamed_6
Genes (75): EPHA3, HRAS, KIT, MET, NHEJ1, NKX2-1, NKX3-1, NLRP1, NOTCH1, NOTCH2, NOTCH3, NOTCH4, NPM1, NQO1, NR4A3, NRAS, NSD1, NSD2, NSD3, NT5C2, NTHL1, NTRK1, NTRK2, NTRK3, NUDT18, NUF2, NUTM1, NYAP2, PAK1, PAK5, PALB2, PARP1, PARP2, PARP3, PARP4, PAX5, PAX8, PBRM1, PBX1, PCDH9, PDCD1, PDCD1LG2, PDGFRA, PDGFRB, PDK1, PGR, PHF6, PHOX2B, PIK3CA, PIK3CB, PIK3CG, PIK3R1, PIK3R2, PIK3R3, PIM1, PLAG1, PLCG2, PLK1, PLK2, PLXNA1, PMAIP1, PMS1, PMS2, PNPLA3, PNRC1, POLD1, POLE, POLG, POLH, POLM, POLN, POLQ, POT1, RET, TP53

Column: sj-xlsx-1-tct-10.1177_15330338231202881.xlsx-Table_S2-Unnamed_7
Genes (74): EPHA5, KDR, NTRK3, POU5F1, PPARG, PPM1D, PPP2R1A, PPP2R2A, PPP4R2, PPP6C, PRDM1, PRDM14, PREX2, PRKAR1A, PRKCI, PRKD1, PRKDC, PRKN, PRPF40B, PRSS1, PTCH1, PTCH2, PTEN, PTGIS, PTP4A1, PTPN11, PTPRD, PTPRO, PTPRS, PTPRT, QKI, RAB35, RAC1, RAC2, RAD21, RAD50, RAD51, RAD51B, RAD51C, RAD51D, RAD52, RAD54B, RAD54L, RAF1, RARA, RASA1, RB1, RBBP8, RBM10, RECQL, RECQL4, REEP5, REL, RET, RFC4, RHEB, RHOA, RICTOR, RIT1, RNF43, ROS1, RPS6KA3, RPS6KA4, RPS6KB2, RRAGC, RRAS, RRAS2, RSPO2, RTEL1, RUFY4, RUNX1, RXRA, TP53, VEGFA

Column: sj-xlsx-1-tct-10.1177_15330338231202881.xlsx-Table_S2-Unnamed_8
Genes (77): ERBB4, KIT, NRAS, PTEN, RB1, RET, ROS1, RYBP, RYR2, RYR3, SCG5, SDC4, SDHA, SDHAF2, SDHB, SDHC, SDHD, SEMA3C, SESN1, SESN2, SESN3, SETD2, SF3B1, SGK1, SH2B3, SH2D1A, SHOC2, SHPRH, SHQ1, SIPA1, SLC28A3, SLC34A2, SLC45A3, SLC7A8, SLCO1B1, SLX1A, SLX4, SMAD2, SMAD3, SMAD4, SMARCA1, SMARCA4, SMARCB1, SMARCD1, SMO, SMYD3, SNCAIP, SOCS1, SOD2, SOS1, SOX10, SOX17, SOX2, SOX4, SOX9, SPEN, SPINK1, SPOP, SPOPL, SPRED1, SRC, SRSF2, STAG1, STAG2, STAT3, STAT5A, STAT5B, STK11, STK40, SUFU, SUZ12, SYK, TAF15, TAF1L, TAP1, TOP1, WHR1

Column: sj-xlsx-1-tct-10.1177_15330338231202881.xlsx-Table_S2-Unnamed_9
Genes (74): FGFR2, HRAS, MAPK1, NRAS, PIK3CA, ROS1, SMAD4, TAP2, TBL1XR1, TBX3, TCF3, TCF4, TCF7L2, TEK, TERT, TET1, TET2, TFE3, TGFBR1, TGFBR2, TIPARP, TMEM127, TMPRSS2, TNFAIP3, TNFRSF14, TNFSF11, TOP1, TOP3A, TOPBP1, TP53, TP53BP1, TP63, TPM3, TRAF2, TRAF7, TRRAP, TSC1, TSC2, TSHR, TUBB3, TYMS, U2AF1, UGT1A1, UMPS, UNC5D, UPF1, USP6, VEGFA, VHL, VTCN1, WEE1, WRN, WT1, WWTR1, XIAP, XPA, XPC, XPO1, XRCC1, XRCC2, XRCC3, YAP1, YES1, YWHAZ, ZBTB16, ZFHX3, ZFHX4, ZMYM3, ZNF2, ZNF217, ZNF703, ZNF770, ZNRF3, ZRSR2

Column: sj-xlsx-1-tct-10.1177_15330338231202881.xlsx-Table_S4-Unnamed_4
Genes (255): ADGRA2, AKT1, ALK, APC, APOB, AR, ARID1A, ARID1B, ARID2, ASXL1, ATM, ATR, ATRX, B2M, BABAM2, BLM, BRAF, BRCA1, BRCA2, BRIP1, CARD11, CBX4, CCND1, CCND2, CCNE1, CD79B, CDC27, CDC73, CDH1, CDH9, CDK4, CDK6, CDKN1B, CDKN2A, CDKN2B, CEBPA, CHD1, CHEK1, CIC, COL11A1, COL22A1, CREBBP, CSF1R, CSMD3, CTLA4, CTNNB1, CTNND2, CUL3, CUL4A, CYLD, CYP11B1, DNMT3A, DOCK2, DPYD, EGFR, EIF1AX, EMSY, EPHA4, EPHB1, EPPK1, ERBB2, ERBB3, ERBB4, ERCC2, ERCC5, ETV6, EXT2, FAN1, FANCA, FANCD2, FANCI, FANCM, FAT1, FAT2, FAT3, FAT4, FBXW7, FCGR2B, FGF10, FGF12, FGF14, FGFR1, FLT1, FLT3, FLT4, FOXL2, FOXP1, FRAS1, FUBP1, FYN, GABRA6, GALNT12, GATA1, GATA3, GATA4, GID4, GLI1, GRIN2A, GRM3, H3C10, H3C11, H3C4, H3C6, HGF, HSD17B4, HSPA4, ICOSLG, IDH1, IGF1R, IGF2R, IKBKE, IKZF1, INHA, INHBA, INPP4B, IRF4, IRS2, JAK2, JAK3, JMJD1C, KDM6A, KIAA1549, KIT, KLF6, KLHL6, KMT2A, KMT2B, KMT2C, KMT2D, KMT5A, KRAS, LAMA2, LIFR, LRP1B, LRRK1, LRRK2, LYN, MAP3K1, MAP3K13, MAP3K4, MAX, MCL1, MDC1, MDM2, MECOM, MED12, MEF2B, MET, MMS19, MPL, MS4A1, MSH4, MSH6, MTDH, MUC16, MUC6, MUS81, NBN, NCOA2, NCOR1, NCOR2, NF1, NFE2L2, NFKB1, NFKBIA, NKX2-1, NOTCH1, NOTCH2, NPM1, NSD1, NSD2, NTRK1, NTRK3, NUTM1, PAK5, PARP4, PAX5, PBRM1, PDGFRA, PDGFRB, PIK3CA, PIK3CG, PIK3R1, PIK3R2, PLCG2, PLK2, PLXNA1, PMS2, POLE, POLQ, PRDM14, PREX2, PRKDC, PRKN, PRPF40B, PTCH1, PTCH2, PTPN11, PTPRD, PTPRO, PTPRS, PTPRT, RAD21, RAD51B, RAD51D, RARA, RASA1, RB1, RECQL, RECQL4, RET, RNF43, ROS1, RPS6KA4, RYR2, SETD2, SHPRH, SHQ1, SMAD2, SMARCA4, SMARCD1, SMO, SOS1, SOX2, SPOPL, SPRED1, STAT5B, STK11, STK40, SYK, TAF1L, TAP1, TAP2, TBX3, TEK, TET1, TET2, TMEM127, TOP3A, TP53, TP53BP1, TRRAP, TSC1, TSC2, TSHR, TUBB3, UNC5D, UPF1, VEGFA, WEE1, XIAP, ZBTB16, ZFHX3, ZFHX4, ZNF703
